Paper: PMC9980124
Gene lists read by software from the paper's tables and supplementary files (Rummagene). Names were converted to human gene symbols, whatever the organism studied; row order is not kept.

Column: media-3.csv--Genes
Caption: and the remaining 20 fibers had a combination of MYH2 and MYH4 (Figure 3A, **Table S2**)  Table S2. Fraction of each MYH isoform to total MYH per fiber calculated using protein quantities from iBAQ
Genes (9): MYH1, MYH14, MYH2, MYH3, MYH4, MYH6, MYH7, MYH8, MYH9
